Paper: PMC5054153
Source: Rummagene, which extracts columns of genes from supplementary tables. Genes are given as human symbols even where the study used another organism, and not in the table's order.

Column: mmc8.xls-Sheet1-Unnamed_5
Caption: Supplementary data 8Table S7. List of genes with 3′-H3K4me3 modification in human CD4+ T cells
Genes (517): CTLA4 FOXE3 DLX2 IRX4 CLPTM1L LGALS7 GPR15 GZMH UCP2 ARL11 TSKU MANBA ZNF683 EIF1 SIX1 PPM1H EID2 DBX1 ATP5MJ PIM1 DEFB135 GIMAP7 ITGB5 CETP PRKRIP1 CDX2 CPA5 HOXA7 ZNF445 MAGIX PXYLP1 SOCS3 LFNG CEP41 DUSP2 SNX10 HAND1 OPLAH MSX1 PGLYRP2 ZCCHC3 EN2 IFNAR1 MRFAP1L1 ATXN7L3B OLIG2 CBY3 COL1A1 ABO KLF14 PPP1R27 PPP3CC CCR2 DNMT3L MR1 SLC9A8 OSR1 H4C11 ARF3 IRF2BPL LGALS7B SCGB3A1 MGARP MAP2K3 FABP5 FIGNL2 UPK3A TGIF1 AP5Z1 BLK TAT S1PR1 ISL2 NAT16 GALNT16 RPN1 GLI4 CD6 PEX26 PLPP7 MT2A TOX2 MAF EID2B GNB1 SV2C SF3B5 CNFN WNT10A SLC16A3 XIRP1 TGFB1I1 SOX21 RDH13 FOXQ1 SPACA3 ARHGAP26 HTR1B ARSJ FUNDC2 TMSB10 CATIP TSPAN33 FBLN7 SOX3 ADTRP THEMIS2 CD2 IRF2BP2 FRAT1 KLF2 DPP4 SFN IER5L C4orf51 NKX2-4 YLPM1 NEUROG3 MUC5B MUC21 PYCARD CLEC3B KRT72 GAL GNAI2 KCNK12 NRN1 DAPK1 DAD1 ATP6V1G3 CD248 ANKRD55 SLC12A3 MUCL3 IFITM1 OLIG1 CDH5 RHOH HBM POU3F3 KCNJ16 CDH20 GSX2 MAFA PNP HBZ SPEF2 KLF6 H4C5 DAPK2 ZSCAN10 CITED4 TNNC2 CCL4 ZNF354B TXNIP CCDC89 RRBP1 C2orf81 HLA-A CCDC184 ABCF2 ZNF274 CLEC11A IL10RA PER1 CRIP2 DMKN ACSM6 TWSG1 EOMES IMP3 C1orf159 AGFG2 CD22 CITED2 ARF6 CISH FNBP1 PDIK1L H1-2 RGS9 ZNF823 H4C2 HSPA8 PPP1R3B ATOH1 RTL8A NFKBIA SH2D6 SLC1A3 AURKAIP1 H4C12 FOXB1 PLD4 H3-3B EXOC1 CDC42SE2 GPX5 UTP14A ZFPM1 HSPB1 NR4A2 ZNF184 MCHR1 G0S2 TMSB4Y ZFP14 WTIP HSD17B1 B2M FADS3 FRAT2 ACTA1 POU4F1 NKX2-5 CYP2A6 ADCY9 CUEDC1 PCDH1 ADRA1B DNAJB1 TBR1 UNG FCGR3A FOXE1 C11orf96 NAPSA ZNF354C ZNF558 ACTG1 PURA STARD3NL RCAN3 C21orf91 RAB18 DUSP6 HAPLN2 CCR4 TMEM121 LSM4 NKX6-3 STMN3 FRG2C SHH BHLHE40 NTNG2 SRC BCL2L1 LIAT1 PRKCG ZNF80 THBS4 HOXD8 CLN8 ARL4C CALY TMEM125 RXFP1 CNIH4 MIF CCL17 FOXD3 POP7 MKI67 IER5 FGFBP2 IFNL1 CHST2 OTP PLAAT3 CARD16 IFITM2 DUSP23 HMX3 CALM3 GPR150 DNAJB12 SLURP1 FCGR3B ANXA6 NEDD4L CSRP1 C9orf50 SP7 OXT TSPAN15 CYTIP OTUD7A KLHL31 ZNF699 H4C8 FAM171A1 UTP3 EPPK1 RPS19BP1 CEBPB RCBTB2 TOX MTURN SHROOM1 DNAAF9 DSTYK FBLL1 ZNF248 MPZ THEM6 RETN ZFP3 HLA-E RSRP1 EN1 PDX1 FRG2 SOX4 DUSP1 ZNF420 TMEM39A MCL1 CAMSAP2 STING1 SLC32A1 HEXIM2 KRTAP16-1 RIPOR1 UBD CLEC2D AVP BHMT BTG1 BLOC1S4 CD34 HLA-B ARSA C10orf95 FAM50B LHX5 CRYAA TRIM31 EVX2 TPSD1 TPRG1 PDCL FAM110D ZNF48 RGS1 CDKN2C KCTD12 ASCL1 MID1IP1 SIT1 MYOM2 GGA1 CD28 CALHM3 KLHL9 OTUD1 OLIG3 SLC6A12 ZFP37 HENMT1 H1-3 RTN4RL2 RAX RBMS1 MEPE NEUROG2 ZNF550 SRSF8 PNMA5 PITX2 NKX2-3 ZNF32 C6orf141 UBQLN2 GAL3ST2 KAZALD1 ADRB2 RIN2 FGF17 DLGAP3 TRIM7 MYEOV REM2 ARHGAP18 SKAP2 CXCR4 AHSP ABHD17A HES4 UBR4 ISOC2 ACP6 FRG1 PTPRK CABLES1 ID3 COX8A TRMO ZNF853 WDR18 OBSCN FAM110A KRT2 FOXB2 SIX6 TANK ACTB NOG MARS2 SNX20 GPRASP1 GPR25 BSX RTF1 DDIT4 ARHGEF2 KCNA3 RPRM SERPINB10 IL26 TBCC TLX3 POLR1E H4C6 PDE4B BARX1 CMPK2 UXS1 CD3E MOS CLMP BCL6B SERTAD1 SKOR1 SPATC1 TICAM1 PRR14 CX3CR1 CD69 SLC52A1 UQCC4 VAMP2 DLL1 EPHB3 TOB1 SP9 STAC2 ARMCX2 NKX1-2 PGF EPS15L1 CFP FHL3 LINGO3 H4C4 ST6GALNAC4 SLC35F3 TMEM107 ISG15 FBXO34 ZC3H18 SIK1 SEMA6C ZXDA STT3B CCR7 CHD7 PLA2G2F PTGES OR10AD1 SIX2 DMRT1 ASIP PLAAT2 ITGA11 NPBWR1 BTLA FAM78A SOCS1 ID2 BCORL1 SLC16A2 TNRC6B RGS14 NPPC SDHAF1 MAGEH1 ZNF256 S1PR4 CD84 AMIGO1 HSPA1B UBE2U ARID3B RPL26 PTCH2 TNFSF8 MFAP5 IFITM3 RNASE6 GRIK4 SLC27A4 PLAC9 GNG8 PAX2 GZMB NKX2-2 SPOCD1 GADD45B ADM SCAPER MEIS1 GSX1 GADD45G GBP7 BICD2
